Paper: PMC4973140
Gene lists read by software from the paper's tables and supplementary files (Rummagene). Names were converted to human gene symbols, whatever the organism studied; row order is not kept.

Column: nutd201627a.nxml--Unnamed_6
Caption: (4.7; 5.8) versus 4.9 (4.5; 5.2) mmol l−1; P=0.0358). Microarray data are presented in **Table 4**  Hepatic gene expression by microarray and the correlation of differentially expressed genes in HC, SS and NASH patients for genes with known phospholipid associated functionENPP2DBIETNK1PLSCR1PLAURMTMR4
Genes (6): ENPP2, DBI, ETNK1, MTMR4, PLAUR, PLSCR1
